Paper: PMC13627819
Gene lists read by software from the paper's tables and supplementary files (Rummagene). Names were converted to human gene symbols, whatever the organism studied; row order is not kept.

Column: v1.xml-Table_1-Farm_Number
Genes (10): F5, F10, F7, F2, F11, ATP5PF, F3, F9, F8, F12
